Paper: PMC12758866
Source: Rummagene, which extracts columns of genes from supplementary tables. Genes are given as human symbols even where the study used another organism, and not in the table's order.

Column: JCO-37-214.nxml-Table_2-Chemokine_cytokine
Genes (5): IL10, IL2, IL4, IL5, IL6
